Paper: PMC5558910 (part 2 of 2)
Gene lists read by software from the paper's tables and supplementary files (Rummagene). Names were converted to human gene symbols, whatever the organism studied; row order is not kept.

Column: supp_061556.117_Supplemental_Table_S2.xls-L_S_knockdown-Gene_Symbol
Caption: Supplemental Material
Genes (2106): PPTC7, RNF10, PCDH7, SRSF2, YTHDF1, RAB12, ST7, CEBPD, GSK3A, RERE, RNF216, CLIP1, RPL15, NELFA, USP36, YTHDF3, PPP3R1, ACTR1A, PRKCD, GATA2, BCL9L, MUL1, CSNK1A1, BRD4, MED31, SP1, THRAP3, RNF166, ZC3H18, NCOR1, LASP1, ADPRS, ATP1B1, IBTK, THAP11, TCERG1, VPS37C, SGMS1, TNKS2, PRRC2A, LUC7L2, DDX50, STX3, STRIP1, LARP4, KCTD10, BNIP1, LSM12, TCEAL8, PHF20, TRA2B, SP2, DESI2, FLYWCH2, KDM2B, PICALM, ASB13, TOMM70, BOD1, ATXN2, TACC3, SNAP47, GPSM2, SRF, ASB8, PDE8A, PHAX, PLPP3, FBXO28, GPR37, CITED2, PRPF3, PPP2R5A, SMARCA2, GORAB, CDC34, ATF7, PRIM1, C1orf50, GLG1, STAG2, SRPK2, ORAI1, THAP12, USP34, CASC3, LIMCH1, POLR1A, SLC35E1, NIP7, COA7, RBM4B, GFPT1, ITPRIP, PTMA, MIEF1, CTBP2, COP1, WTAP, LRRC42, TINCR, WDR43, SNX33, APEX1, CAPNS1, GPATCH3, SOCS3, RRAGA, FBH1, ACBD3, PUM2, EHD1, BAZ1B, PPWD1, SET, ZFAND5, ABHD17B, UMPS, WDR81, ZNF282, MRPS18A, ABCF1, DENND5A, TUT7, RND3, OASL, SLC25A44, TEX10, UBE2J2, HERC2, CDK2AP1, GNPDA1, TPX2, YBX3, SMIM13, SF1, SMIM15, POLR2J, MISP, SEC14L1, SH2D4A, CHRNA9, CAPN15, BTG2, NOL8, FIP1L1, MED13, ABHD17C, RDH13, RPL28, SLC25A3, HACD3, TMEM115, FAM43A, CSNK2A2, CCNB1, BMP2, CLK3, DCBLD1, CNOT2, GCLC, TM4SF1, MYH9, KLC1, ENSA, EPS8, DUSP7, RBM39, WDR5, KAT7, IER3, TBC1D10B, RTF1, ITPR1, METRNL, KNSTRN, MGAT1, CEBPZ, CPT1A, TAOK2, NEDD9, BAK1, ROR2, TAF7, RAD51C, GTF3C3, FOXK1, LPCAT1, NUP50, GPR107, IER5, GNPAT, SAP130, CXCR4, MORC2, GNA12, CTTNBP2NL, RETREG3, TJP1, CCNE2, CDK8, FOXJ3, RPTOR, LSM14A, BRAP, WDR82, ZBTB35, MED12, CENPO, FBXL12, ZNF581, RNF34, TBL1X, NCKAP5L, POMGNT2, EPPK1, PAGR1, MED20, TMEM167B, CFAP20, TUBB3, BCAR1, PGRMC2, ABL1, SCAF4, C5orf22, ANKRD54, TUSC2, TBK1, RBPMS, CCNA2, EIF5, AGPAT3, UBE2S, ZDHHC16, SAFB, LYAR, AKIRIN2, LTV1, TMEM187, PDCD10, DSP, CPS1, LMBR1, ABRAXAS2, SLC25A25, TUBA1C, GOLPH3L, ZNF831, MRPS17, NUCKS1, CAAP1, SLC4A1AP, DUSP1, RALA, TUBB2A, EDF1, NUP93, ARFIP2, TMEM263, CAMSAP2, LIG3, KDM5B, ALG2, AFAP1, SURF6, GADD45B, APEX2, PPP4R2, LARP4B, MKNK2, UBL3, METTL2B, CDC25A, KNOP1, CNN2, ZCCHC14, SUPV3L1, IRF2BPL, LENG1, ZXDB, RSL1D1, RBM7, C1orf52, RUNDC1, XPO7, TXLNG, JUND, GTPBP4, KLF5, IREB2, HEXIM1, VAPB, HOXC10, BMP6, HMGXB4, SELENOI, SRP68, ALKBH1, SOX4, FAM53C, NBPF1, VCF1, CCNB2, NUP98, GNAI1, FLNA, NUAK2, TBL2, MYO18A, SKP2, SETDB1, PABPC4, ABT1, UPF1, PDCD2, INTS12, CDCA8, MOB2, NLE1, NPY4R, FEM1B, SMARCE1, ACIN1, NINJ1, GORASP2, TRIM11, PREP, CCNO, CCDC77, SUMO3, WIZ, SDC1, TNS4, MIS12, PIGW, PARP2, DAGLB, C6orf47, LDLR, URGCP, ARF6, MSRB1, PDLIM1, FIBP, ABTB2, MANSC1, CSK, PQBP1, SAP30BP, TANK, GNB1, TGIF1, AOPEP, UBXN7, TOE1, MBD2, CEBPB, HJURP, TGS1, EPHB4, TNFAIP3, KMT2D, PRUNE1, TRAF5, STOM, UBR4, PHLDA3, WDR48, LRRC14, PPP2CB, EIF4E, PCNX1, CDK12, TMEM209, SDHAF1, HOXC13, ACTG1, TOPORS, MTSS2, PAIP1, CEP95, H1-0, GNE, IFRD1, DLGAP4, KIAA0753, ATP5MK, SLMAP, PRRC1, NASP, ENO1, NR4A2, ZFAND3, FTO, RAB2A, MELK, PPM1D, ZNF574, ATP2A2, IMP3, FBXO22, MCAT, DDX59, PITHD1, ATG13, C1orf174, NOA1, OBI1, KLHL12, FOXC2, SESN2, RAB5B, WDR75, CHAF1A, ZZZ3, ADAT3, UVRAG, INSIG1, SPEN, FRAT2, POLR2D, UPP1, PHF5A, CYB5R3, MED13L, DRG1, NOCT, MRPS2, LDHA, SRGAP2, QTRT2, DCTN4, ZBED5, PIK3R2, CIRSR, FBXW2, DCLRE1B, ZDHHC5, KBTBD4, YDJC, TRIM21, NDC80, TNFRSF10B, ZBTB2, CBX2, KLF16, SDE2, ANKFY1, ZMIZ1, KLF9, PARP12, MAP3K14, JAK1, KDM4A, BMPR1A, MTMR2, GOLPH3, AP5B1, RABGAP1, PALMD, RMP64, WDR45B, DIDO1, ZSWIM6, SRXN1, STAM, HNRNPH3, TNFRSF10A, CDC5L, DYRK2, MRPL38, MAD2L1BP, NSA2, LARP1, SPOP, PPP1R10, EIF2AK4, RCAN1, NDC1, MED8, KLF10, TERF2, GPKOW, EOLA2, GMPS, SF3B3, IL4R, FBXO46, KIF23, KATNA1, KPNA2, ANKMY2, NAA15, TSKU, MLST8, MAP4, TBL1XR1, TP53BP2, SCAMP2, GOSR1, SETD2, GNA11, BUD13, DUSP6, ANLN, MND1, LATS2, RBM22, TSPYL1, THAP4, INO80, PHAF1, PIK3C3, PHRF1, ZNF263, BCR, IFNGR1, MFF, ZNF639, POLDIP2, DEDD, CHTF8, C1orf35, ATXN7L3B, LACTB, BAZ1A, TIMM21, USP22, LRRC47, EMC8, TNFAIP1, EVA1C, OTUD7B, ZNF768, MTFP1, LZTS2, LRRC1, SNRNP35, PTPN14, TACO1, BIN1, TOPBP1, TUSC1, MAP7D1, PRRC2C, KLHL42, WNK1, WDCP, RNPS1, RBM27, SOCS6, NOAZFP, DCAF6, FLNB, SFSWAP, MAPK14, KBTBD2, CAB39, ZNF592, THOC5, UBXN6, XBP1, NBPF20, FAF1, TSLIG3A, PIP4K2B, PPP2CA, PCGF1, TOR4A, THADA, USP32, RTN4IP1, UIMC1, PDE3A, HEY1, PER1, CLCN3, PAFAH1B1, TRIM33, RBM38, RBMX, DDX6, BAMBI, CAPN7, CBX5, RICTOR, TLN1, RAB6A, QRICH1, DNAJB1, NIFK, GTF2IRD1, PDCL, POGK, DNTTIP1, AURKB, CNOT12, IGF2BP1, AKAP1, FOXK2, WRAP53, FBL, ZNF740, NCAPD2, MIDN, SPIN1, EXOC8, UTP25, CASP4, EXOSC9, SRSF8, OXNAD1, ARHGEF5, SACK1H, CDCA4, SFPQ, INTS5, GPBP1, DCUN1D1, NDRG1, BCL7B, IRF2BP1, POM121, KDM2A, UTP20, IRS2, WBP11, RHOG, SNW1, TNRC6A, CSTF1, GEMIN6, TRAFD1, FERMT2, RNMT, ARCN1, H1-10, UBAP1, GTF3C2, AREL1, KIFC1, ANKIB1, ZC3H15, UBXN2A, TRIM65, SLC35C1, VPS37B, CCND1, MIER2, SKI, C14orf119, SS18L2, TEX2, TNS1, CDK2AP2, SOWAHC, PIAS1, HSPA5, AGPAT1, PPAT, PLK1, EXT1, ZC3HAV1, SERP1, ARHGAP1, RAB35, SMG8, PIM1, UBB, SENP2, TMEM11, WASHC1, TRIM24, FASN, ZC3H4, CCN2, DUSP2, NUFIP2, ELL2, FJX1, UFSP2, SLC20A1, RIPK1, UCK2, BUD31, CGGBP1, PALLD, STX5, ZNF609, PUM1, ZCCHC8, EP400, ZNF410, COASY, ORC5, ADIPOR2, DHRS3, YTHDC1, GOLIM4, C8orf76, CHCHD4, MSH2, TICAM1, ZBTB11, CLK4, E2F6, TATDN2, NCS1, NME6, FHL2, BTBD3, AMMECR1L, IGF1R, TUBB4B, LMO4, THBS1, MEIS1, SCNM1, POLR2M, FAM120AOS, EML4, FRG1, ZBTB7A, TMEM14C, RNF19B, EP300, TTLL5, MRPS22, WARS2, BTBD10, ELOF1, POLDIP3, CSNK2A1, UBTF, RHOF, BRD7, UBALD2, ACVR1B, PLEKHA2, BUB1B, KDM4B, PTP4A2, ARIH1, CDK9, ASB6, PRCC, CASP2, RAB21, RBBP5, ELOA, GLRX5, PPP4R1, ZC3H11A, TRPM2, TNRC18, MPV17L2, CDYL2, PRKAB1, TCF20, DIP2B, RTL6, MAFG, EZR, GRSF1, SRSF10, RPRD2, MED17, SCO2, KIF20A, RAB14, USP54, PNRC2, TACC2, SIAH1, ZFP36L1, MYPN, TENT5C, FBXW11, FEM1A, RGP1, UBN1, PAF1, DNAJC5, TFAP2C, CENPN, MAP3K11, NBPF11, UBE2D2, ATG3, CHERP, THAP7, YWHAZ, WDR53, TRIB3, TMPO, PARG, CKAP4, MTPAP, GATAD2A, ZDHHC7, CDC16, ERF, TANC1, YY1, ZC3H13, GNG10, MBD4, SIX2, RPL3, FADD, USP7, ZNF830, C1orf216, TIMM10, HAPSTR1, OCRL, PKN2, SLC37A3, DLX1, EHMT1, RABEP1, RBM10, RNF185, BCL3, TNFSF9, C11orf24, GID8, ELAVL1, TGDS, TPRG1L, FMR1, DAP, TRIM47, ARHGEF7, CPT2, OSBP, ASCC2, NFIL3, AQR, MCU, OGFR, BRPF3, UBL4A, DBN1, CCDC71, UBE2E3, TBC1D20, HOXB7, SRA1, SMAP1, GRB2, OXSR1, NFX1, CSTF3, TRIP6, NCOA5, TRMT112, ZBTB5, LEMD3, RAB20, KLF3, RAD23B, CDR2, ARNT, NFE2L2, ASAP1, SON, UBTD2, KIAA1143, TNFRSF1A, RNF19A, NFKBIL1, DHX16, DNAJA2, G3BP1, SART3, ETAA1, RBMS1, CDCA2, PARD3, CDC42EP2, KCNJ12, CDIP1, DGCR8, DPH5, TAF1B, KITLG, PRNP, TSC22D3, RCC1, NRBF2, TMEM70, JUN, OSER1, ANAPC13, RAB5A, EFNA4, EAPP, ATF3, HEG1, DAB2IP, BCAR3, MICALL1, KEAP1, MSH6, GPN2, TSC22D1, PPP1R8, PUS3, PNRC1, NKRF, TMEM250, LIMA1, WDR3, IER5L, CREBBP, HPCAL1, TP53, GTF3C5, ADAR, OVCA2, HMG20A, PDK4, ZNF384, TMEM185B, MAP1S, DNAJC21, NOL7, NHERF1, SORBS2, MGAT5B, BMI1, RHNO1, MALSU1, SEMA4C, GRPEL1, MGAT2, PLCL2, PLOD1, PIM3, PTPA, MED4, PIGC, IP6K2, PCNT, NOPCHAP1, MPLKIP, CLTC, UBE3A, FIRRM, UBASH3B, SLC25A19, PBX1, ANKLE2, SLC38A1, MOSPD1, PLIN2, LRRFIP1, BANP, CRCP, MRM2, HSPA1B, NAV2, UBR5, CDKN1A, TEAD1, ARL14EP, PSRC1, MTCL1, TAOK3, MED1, ANKRD37, RAB9A, FEN1, SUPT7L, FYN, ABLIM1, PITPNB, E4F1, SEPHS2, RAPGEF2, MARCKS, KRT18, NAT10, GNL2, STK4, TRIM26, PCBP1, GRWD1, ELP1, HEATR5B, HECTD1, GCLM, MPHOSPH10, RNF113A, MRGBP, ZNF687, SH3RF1, SAC3D1, UBE2K, CBX1, MTHFS, PPP1R3C, CDC6, FBXO8, DDX31, RAD21, ZC3H12A, BSG, AHNAK, NOP2, TMEM223, EGFR, GINS3, DDX23, CCDC51, UBE2R2, CHAC1, NANS, RABIF, CDT1, UBE2D3, DUSP5, LRP6, JMJD6, DCTN5, GNAI2, TSPAN14, STAMBPL1, EXOSC4, PRDM4, ACTR3B, BIRC6, BASP1, DYNC1LI1, KPNA6, ICE1, SACK1D, PPFIA1, SGK1, DOK1, ADGRA3, HBP1, STXBP1, KLHL13, MAK16, SF3B4, RITA1, E2F3, POLD3, SESN3, CDV3, ADNP, PPRC1, SYNPO, ITPKB, PIK3R4, UBE2M, SMAD4, NECAP1, AURKA, MICB, AKAP8L, CNOT8, MON1B, CSRNP1, ATXN1L, TBC1D4, SMOC1, TTC27, SLC25A28, SERTAD4, CDC42EP4, PUDP, MACF1, ZCCHC3, NCK1, TOP3B, CNOT9, GNA13, POLR3B, CSAG3, PSMC1, SEC16A, TRMO, RNF168, DHRS7B, YARS2, SESN1, PNMA1, MEF2D, B3GNT2, ALKBH5, TRIM27, FARS2, CRK, SH3BP5L, KANK2, PUSL1, DCBLD2, ARMC5, MRPL14, OXLD1, YWHAH, PMEPA1, METTL2A, GPBP1L1, PIK3CB, DDIT3, ATG101, CNBP, TRIM8, MYO10, EDEM1, YEATS2, PDE10A, TM2D2, ACAP2, NOL10, EIF5A, TBX3, CDKN2AIP, GAPVD1, CARS1, MTDH, NDE1, ERC1, XPO6, DTD1, SNAI2, MTERF3, MYADM, PTK2, HOXA11, LUC7L3, MAGEF1, VPS18, PIP4K2C, DDX10, CTNND1, RMND5A, PDCD7, FBXL3, UQCC4, ZNF644, ZNF622, LRCH3, DOHH, SBNO2, USP38, ATF1, YWHAG, TLL1, CLP1, COMMD9, GIT1, KAT5, SLF1, FASTKD3, PRORP, PPP4R3A, DDX28, ACACA, KDM5A, CDKN2C, GOPC, CCDC127, YAE1, BET1L, SNX9, TIMM9, CCDC85B, WEE1, YTHDF2, TOP3A, FAM53B, DHX57, MTF2, ALKBH7, FBXO11, AZIN1, HCCS, TUT1, CWC25, NDUFC2-KCTD14, RBM5, FASTKD5, RFWD3, MYO9B, CTU2, RAP1GAP2, SGF29, SLC10A3, SPPL3, TRAM2, ZNF232, PYGO2, TXNRD1, CDC40, KIAA0040, PCGF6, NEK2, PSMD5, RAB8A, POLR3A, SKA3, ETV5, SLC7A1, NAA60, SRRD, CKAP2, SFN, MICAL3, IER2, PCYT1A, VGLL4, NIPA2, HNRNPDL, ILRUN, ZNF787, ARRDC2, UBAP2L, RHOB, ARHGAP23, DUSP14, ILKAP, CCNF, SIRT1, RCOR1, QRSL1, IWS1, IRX3, ARFGEF2, FAM199X, ALDH1B1, EXO1, ZNF664, CHTOP, KLHL9, WDR33, SQLE, GEMIN5, TASOR2, MRPL36, REEP4, MDM2, YLPM1, MCMBP, RNF26, ZNF367, UTP14A, B4GALT5, PATL1, PHF12, SLC38A7, OTULIN, MRPL32, CCDC59, PEG10, ZFYVE21, NFRKB, NUP62, LRRC61, TTK, PPP1R15A, SFMBT1, CCDC97, AFF4, HRH1, PMP22, OXSM, PDCD2L, ISG20L2, UBP1, RANBP9, USP10, GNB1L, TMEM60, ZNF544, EAF1, PANX1, ING2, TMEM37, GET4, MSL2, SRSF9, SLC25A32, AIRIM, DCP1A, SLC1A5, NR4A1, MNT, BTG1, PI4K2A, DIABLO, BCL10, RNF4, SAV1, INCENP, TRIM16, PLAAT3, NDUFV3, SAP30, PABIR1, TAF5L, GTSE1, MRFAP1L1, KANSL2, CSRP1, PYM1, KLF13, ITPRID2, RASSF1, POLR1B, BRD2, ADCY9, SIAH2, PTPN9, ZFP36L2, AKAP13, KCMF1, ZNF706, TRIB1, PANK2, PELO, LIMD1, RAVER1, SRSF7, ETV3, CUL3, STK17A, IVNS1ABP, MAP3K5, ANKRD28, BAG5, SPECC1L, CDC42EP1, TPRA1, DNAJB4, HPS3, FERMT1, DENND1A, SIPA1L2, HPDL, KCTD20, MRPS12, TOP2A, GDF15, PAK2, MOB3B, CFAP97, RNF220, MKRN1, QSER1, TXNL1, ELP3, SNUPN, MSL1, TFAP4, MRPL47, C11orf86, ZNF641, AMIGO2, VEZF1, PCID2, PI4KB, CITED4, FBXO45, RRP8, TASOR, UBC, MCL1, KLF4, SSR2, PUS7, JOSD1, MRPL10, TEDC1, MLLT1, DHX33, RIMOC1, EPC1, FUNDC1, CREB3L2, RNF25, XPO1, RNF139, MLX, RASSF8, HK2, DHX8, SSBP3, MED26, SMG7, RANBP2, TADA1, METTL16, CDKN1B, DUSP4, NOL12, GNL3, APOL2, SDC3, C3orf38, SMAD3, CENPB, GCN1, TLNRD1, POLR1H, HSPA1A, ZRSR2, PAK1IP1, LYN, ARL4D, CNOT7, MIOS, KRAS, SIK2, CDCA3, AMOTL2, FLYWCH1, ORC2, STK10, SIK1, BFAR, RPP25, SINHCAF, CCDC174, TENT5A, CHST3, PHC2, RBM48, PPARG, GMEB2, CLPX, STK24, GBF1, NAB2, HES1, WAC, RNF103, USP12, NGDN, DR1, ACKR3, THUMPD3, NR1H3, SLC38A2, POLR3D, HMGCR, ZNRD2, RNF145, PROSER2, TLX3, EIF2B4, DDX20, RBM18, GUCD1, FSAF1, RIOK1, HIF1AN, SPTAN1, SF3B1, VIRMA, BRF2, KMT5A, CYB5D1, RPL39L, CCDC12, SMCHD1, DDIT4, MSN, DCAF12, CNP, KCTD3, ISCA2, UPF2, GLCE, WWTR1, BCL2L1, ZCCHC9, MSX1, DPH7, UBE2O, SMURF2, TRIM62, TOB1, RRS1, RAD1, MYC, PPP1R12A, ANKS6, R3HCC1, MRPS18B, PTPRJ, NFYC, PGAM5, SMARCD1, NSD1, NBPF10, RPUSD1, POLR3C, MAP2K4, ELP5, HPS6, PRKAR2A, MRPL35, IDH3A, PLEKHG3, CYP1B1, C15orf61, F8A1, ATP2B1, PITX1, DBR1, MED27, STX6, U2AF1, SLC25A33, VASP, GADD45A, HSPA14, TUFT1, PKDCC, ETS2, MINPP1, PHLDA1, TMEM203, ERRFI1, IPO7, ZBTB33, RCL1, CUL1, HNRNPUL1, USP39, RRP1B, UBE2G1, RIPK2, N4BP3, NCOR2, SUZ12, FAF2, TPM1, UGCG, BRIX1, DPCD, HDDC3, VANGL1, MRPL44, NUSAP1, DAXX, ARNT2, EED, ST3GAL2, NUP153, FBXL5, CGAS, DHX9, HNRNPF, YAP1, NDEL1, ZNF692, WAPL, RNF2, C6orf62, TUBA4A, UQCC2, BRD1, PSMG2, COX10, ABI1, NOB1, CLK1, PTP4A1, GATAD2B, SVIL, SETD6, ID3, STX18, ZDHHC6, ARHGAP21, BHLHE40, AK6, GCNT2, IL1RAP, MAPKAPK2, CHSY1, FAT1, RNF114, ELF4, RBM25, CTDNEP1, BRPF1, PET117, PWP1, CTCF, PPAN, SPTBN1, USP18, ARHGAP10, CDKN2B, RSRC2, ATF4, ATG16L1, KDM5C, ZMYND19, SAT1, OSBPL2, LMNB1, KDM3B, PCIF1, SLC30A1, MRPS26, L3MBTL2, BYSL, IGBP1, CRKL, CNOT1, SLC71A1, DPF2, GEMIN4, SEC24D, POP1, CLASP1, AHCTF1, PSPC1, MEA1, POP7, DTX3L, TMEM126A, TRAF2, SRRM1, INTS6, PPP6C, N4BP2L2, MGAT5, TMEM39A, GOSR2, SMAD6, ZBTB38, MTRR, INTS14, GGNBP2, TRIP10, MTRFR, TRAF4, EMSY, DUSP11, DHX32, KIF11, LPCAT4, POLH, SERTAD3, ATMIN, TMEM184C, NOTCH2, AAR2, AKAP10, ELK1, SLC7A5, HERPUD1, WWC1, TTI1, TIMM22, NKIRAS2, BAHD1, RSPRY1, SLC19A2, SCAF1, CTDSP1, BEGAIN, PEX11B, KCTD5, CHRAC1, AMOTL1, ID1, CCN1, SRSF3, RRN3, BAG2, NUDT2, SLC30A5, TEFM, DNAJB9, MAX, POLR1C, STK40, SLC25A38, FNDC3B, TEAD4, UBR2, MTA2, PTCD1, SLC16A6, RNF213, CAPRIN1, QNG1, SYF2, PHLDB2, RTCB, C2CD2, ZNF281, YEATS4, RPP21, NCOA6, AEN, WIPF2, FOSL1, EIF4B, GCC1, ZBED1, PRICKLE3, SURF2, VAPA, CTDSP2, LEO1, SLC39A10, FANCE, RHOV, CDYL, CCDC43, NUP54, PLEC, USP24, ANKHD1-EIF4EBP3, DLST, ING3, CBX4, TMEM164, KLF6, EGFLAM, NUP42, AMD1, ARHGEF3, GOLGA5, MRPL21, AP5M1, KLHL21, CKAP5, POLR1D, SOX13, EI24, ARL8A, ZNF24, ACSL3, SLC66A1, SRSF4, SERTAD1, RNF14, COG8, SPTY2D1, CDK7, ZNFX1, RPRM, ZNF593, KIAA1671, BAG3, C6orf136, PRMT5, ALYREF, WDR44, DAB2, DEPDC7, ATL2, TBP, TMUB1, RGS2, THUMPD1, NXT1, EPOP, GPATCH2, TLE3, GSK3B, STAU1, IL6, MED18, EIF1B, ANKRD17, NUDT3, CDCA5, PRKD3, PPP1R15B, PPP2R2A, ZNF274, JAG1, AKAP17A, SMG1, DCAF1, EIF4H, PIP4K2A, MRPS30, PRMT6, SUPT6H, GNAI3, CUL2, CLIC4, CTR9, HIKESHI, NR2F6, SRCAP, CCDC6, DTL, CDC42SE1, RIOX1, CDC7, HIP1, CASP3, CRBN, MYBL2, FZR1, KXD1, URB2, COIL, INTS15, MTMR12, MEPCE, USP1, TIMM8B, PLK2, VDAC3, MRRF, RAB3GAP1, PEX13, GAS1, NUP88, NUP155, HMOX1, NEIL3, WDR36, P2RY6, DTWD1, ASH1L, SPINDOC, ABHD6, MYOF, BCAS2, HSD17B7, PDE4D, NACC2, LIFR, KIF21A, TTLL4, TRUB1, ZNF672, SEC61A1, GRAMD1B, SNRNP40, ZMYM3, SIRT7, DUSP12, MYCBP2, COQ10B, ITCH, PHF23, PTBP1, EFNA1, FOSL2, NET1, PLAA, PPP1R9B, SDAD1, HDHD3, LUC7L, CMIP, KRT10, OSBPL11, HSPB8, WDR74, DNAJC14, SMPD4, TTC4, RAMAC, METTL6, TRIM28, EIF6, MON1A, TMEM186, ZNF7, RAB10, TAF6L, RBM12B, EXOSC6, LIX1L, NR2F1, UTP11, DLX2, ZSWIM4, TFG, TSSC4, TCF12, MAU2, CHAMP1, VKORC1L1, SH3PXD2B, CANT1, RAB11FIP5, VEGFA, DNTTIP2, CCNT1, HUWE1, GON4L, ATG5, UBE2H, DUSP16, NOP16, DENND5B, POLR1G, UBALD1, NADK, ANKRD49, TMEM248, EIF2AK3, KLHL20, CASP7, CHMP7, NFKB1, METTL13, AGO2, CDKN3, TIMM8A, KLHDC10, SMNDC1, WSB1, PRPF8, TUBB, TFAP2A, ZC3H3, USP47, ID2, BBX, WWP1, MKRN2, SHOC2, H2AX, LRRC8A, UHRF2, COMMD5, SMAD2, POM121C, MAP2K3, POLR1E, LGR4, CBX8, TXNDC11, RPS3A, TXLNA, MID1IP1, DMD, ST3GAL1, DNMBP, NTMT1, NACC1, RPL13A, IRF1, DKK1, SMN2, AVPI1, RBM15B, REPIN1, IPPK, MAFK, CDS2, AXIN1, ZBTB7B, PIAS4, USP9X, AP1G1, GSE1, TIPARP, HAUS8, TYW1, IRF2BP2, RFC1, NFKBIA, AP4B1, TES, BLOC1S4, WDFY2, SLC35F6, HSPA8, UBQLN2, RABGEF1, MRM3, HOXC9, GTF2B, PUS1, RDH14, TIMM29, EGLN1, CCNE1, NKIRAS1, CLIC1, ATRIP, ANAPC1, PANK3, DNAJB2, VEZT, UTP3, SLC61A1, ASXL2, PPP1R18, HIRA, TINF2, BUB1, SP3, ASNSD1, ADM, NEU3, TFIP11, YJU2, RP9, UHRF1, CPTP, GPRC5C, GAR1, PXDC1, JUNB, JAGN1, PPFIBP1, SPRY2, COPB1, JMJD4, URI1, MED9, ACTR8, CDK5RAP2, IST1, AKAP8, PDS5A, PTRH2, STARD7, GTF3C4, ACTR5, ZNF212, SH3D19, EIF1, LSM6, SACK1G, MARK3, POLR1F, FBXO7, LAS1L, DDR2, AJUBA, ZRANB1, RPP30, GPRC5A, PDF, RACGAP1, RHEBL1, TNFAIP8, KANSL1, MMGT1, CRTC3, ZNF317, GFER, ANKHD1, IFI16, ZNHIT6, SUV39H1, SPECC1, CHD2, NUDT4, RIOX2, EEIG2, BOLA1, TROAP, MLLT10, ZNF770, NAV1, KIF13A, BNIP2, CEBPG, NCBP2AS2, TAB2, RCC2, SYS1, TBCC, HNRNPA0, PRMT2IP, PRPF4, AVL9, IP6K1, TMBIM1, SWAP70, SF3A1, DHX36, LHFPL2, SLBP, C19orf47, TMEM127, ROCK2, PHF21A, NCBP3, TCF19, PAFAH1B2, FOXC1, NIF3L1, KDM3A, FLAD1, AGAP3, PSMG4, ZNF562, RASSF7, GSTK1
